Paper: PMC10769395 (part 2 of 6)
Source: Rummagene, which extracts columns of genes from supplementary tables. Genes are given as human symbols even where the study used another organism, and not in the table's order.

Column: media-2.xlsx-S2E_EF_Activated_genes-Unnamed_1; media-2.xlsx-S2E_EF_Activated_genes-Unnamed_7; media-2.xlsx-S2E_EF_Activated_genes-Unnamed_13
Genes (923): KYAT1, FEN1, DCXR, THAP10, RPA1, HIRIP3, E2F7, ATP1A1, BCL7A, TTK, AMN1, CHAF1A, CENPQ, DAPK2, STEAP2, MTFP1, ATAD2, NDC1, BDH1, ESCO2, MORN4, POLE, DTYMK, SORD, NRARP, ARHGAP33, ONECUT2, CYRIA, MRPL57, PIH1D1, TTF2, KNTC1, SPA17, EEF1AKMT2, MND1, PALM3, NEURL1B, BRIP1, PDXP, MNS1, HOXD13, KICS2, PPARGC1B, GPSM2, REEP6, RAD51B, RIMBP3B, SHMT1, FGFR4, KIF18A, PRKCB, RHNO1, RAVER2, RAB3A, DIAPH3, HMGN5, STPG1, CEP55, TLCD3B, MTRFR, HAUS7, MRTO4, CCHCR1, FADS1, CADPS2, SAPCD2, FAM110A, ASRGL1, CAND2, CCDC171, SSUH2, SMC2, ID4, CKS2, CENPN, KLHL23, ZCCHC12, C4orf36, POLD1, SYNDIG1, FLT4, CKS1B, SYT6, ITGB2, SLC25A11, NCAPH2, CCNF, KIF20B, POU3F1, NQO2, DNAJC24, GFRA2, TCF19, TK1, GINS4, ERCC6L, RTN3, DHFR, ARHGAP11B, SNX22, PROK2, TERT, CEP131, NPY5R, FBXO5, VRK1, ZNF695, MRE11, XTBD1, FAABTP, TMEM52, UBE2T, SLC36A4, BCL11B, SV2B, KLF15, NCAPD3, SASS6, CLSPN, NKX2-2, PRR11, ANKRD9, NOS1AP, ANP32E, ARV1, SHMT2, TMEM160, CYP4F22, RCOR1, MCM3, TUBB, RFC4, ZNF331, RBM38, SLC25A10, KIF18B, TOP2A, E2F8, INIP, GLG1, NCAPG2, CALM1, DCC, SCML2, ISL1, SLITRK3, RUBCNL, CENPC, PRIM1, DLGAP5, RAD23A, NAA38, GNB4, SH2B3, CDC25C, C5orf34, RNF26, DCLRE1B, PRPF38A, TICRR, NFATC3, INCENP, CDKN3, HASPIN, TRMT10A, SLC19A3, CCDC181, PIMREG, GYG2, TSPEAR, MTMR6, CDKN2D, CDK1, FANCI, SPIN4, DENND2C, POLRMT, CDCA2, POLE2, DHRS11, TMEM256, DEPDC1B, PAX6, CCNA2, CCDC18, KIF11, LRTOMT, DCLRE1A, GRTP1, RUVBL1, MYB, OR4E2, CLVS2, LSM4, NSG1, CENPM, NEK2, HSP90AA1, SCNN1G, CDC45, FBXO24, CKAP2, RANGRF, RUMY3, OLFML3, BRCA2, RFC1, ATP6V1C1, SHANK1, TMCC2, SLC1A4, RNASEH2A, FBXO16, MCM2, MTBP, OLFM1, TMA16, SLC37A4, NUP155, CDH23, TYW3, AK7, PARPBP, RECQL4, RAX, CHTF18, MAPT, COA6, PAX7, CKAP2L, P2RY1, PASK, SPC24, NELL2, MRM1, EPOP, ANKRD46, CEP97, MSH6, TRIB3, MMD, FOXM1, KIF20A, NXPH3, SUZ12, ATG4C, SAPCD1, ZNF114, DCDC2, LYRM7, OBI1, PRPH, EME1, CIP2A, WDR17, SPC25, MRPL42, RTKN2, RBL1, CPB2, CCDC121, PCNA, RNF125, DRP2, RDM1, IQGAP3, CETN3, SLC27A5, PHOSPHO1, SPAST, PRRT4, LIG1, MPHOSPH9, ELP6, CHAC1, UQCC3, HES6, SSRP1, KCNAB3, MXD3, RASAL3, PXMP2, CDC7, FUZ, FANCG, CENPI, SKA3, NPY1R, LRRC34, ACTL6A, CFAP119, HMMR, SAC3D1, CDPF1, EXO1, TRMT9B, TMEM229A, RAVER1, ARHGAP11A, ITM2A, DNPH1, MYO10, SLFN11, CEBPB, EFNA3, PNMA2, HOXD8, DSCC1, DLX5, GRK5, RADIL, AMER2, HJURP, GPN3, CCK, HSPA14, POC1A, ACTN2, LRRC58, GRP, WDR62, NUDT1, KNL1, SYNPR, AMN, EPB41, LIN7B, PRC1, NCKAP1L, LAMP3, PCK2, ZHX1-C8orf76, CKAP5, CENPA, CEBPG, NDC80, FIGNL1, TBCD, TESMIN, ENDOG, PCDH17, UTP18, ZNF850, EPC1, KATNAL2, SFMBT1, CDK5RAP2, PAXIP1, DEPDC1, RRM2, POLA2, MKI67, SAE1, RAD51, CHAT, RNFT2, RHOV, CEP128, BEST1, MCM4, TONSL, RAD9A, TEX15, FANCB, CSE1L, NWD1, OPCML, LACTB2, GSTM4, CIT, BOLA1, PADI2, SNRPA, CTSV, USP1, STAC3, XKR5, SCLY, HOOK1, TUBGCP3, ATAD5, FDXACB1, CNIH2, MACROH2A2, EVX2, DBF4B, KCNJ14, TSPAN13, ADGRG2, NHLRC2, LEAP2, PECR, ADAT3, TMEFF1, HSD11B2, GRM2, HPRT1, ADRA2C, SERTM1, PLK4, EIF4EBP1, KCNE3, PTTG1, DSN1, ECT2, MSH5, HELLS, MYCN, PMEL, NAF1, ZMYND10, C21orf58, SLC43A1, NKX6-1, FCHO1, XRCC2, REEP4, POLD3, MESP1, CTDSPL2, DBF4, EFNB1, IDH1, NXPH2, TYMS, CCDC74A, CCNA1, EEF1E1, NALF2, GPR174, CDCA3, TRIM71, DPH6, RASIP1, CRMP1, KIFC1, CENPH, PSIP1, VAV1, PRADC1, MCM7, DHRS13, RFXAP, DPYSL5, PPFIA3, CCDC7, BARD1, FZD1, CTH, PDE1B, SLFN12L, BHLHE22, MED23, CDC25A, BTG3, PIF1, CTRL, RIBC2, PHF7, CCDC138, ARHGEF26, TIMELESS, MED30, AAAS, PLK1, CHEK2, TMC5, CDC20, TDRKH, ENPP3, NPTXR, SPAG5, SLC9A6, SRD5A3, SH2B2, XAGE1B, JAKMIP2, MCM6, EFCAB11, SUGT1, ZRANB3, PHGDH, CNTRL, DLGAP1, PTPRU, FAM78A, PPP1R1A, UBE2V2, RBM44, NEMP1, NRGN, RUMY4, WRAP53, CCDC15, SFI1, RUMY1, ZNF519, ULBP1, EAF2, TAF5, GOT1, CENPU, SLFN13, TAFA2, TRIM36, RPA3, BUB1B, PLA2G4A, LONRF1, ORC1, HPDL, TUBD1, FEZF1, ITPRIPL1, SLCO5A1, ASF1B, METTL4, CDKN2C, LRRCC1, KCNN1, PCDH10, MCM10, ELL3, ABHD3, PDIK1L, CSPG5, GET1, MDC1, PCSK2, UBE3D, POU3F2, IMMP1L, AKAP7, CDCA8, RFC3, H2AZ2, DPAGT1, SKA2, KIAA0319, DLX6, CENPF, FANCM, NEFH, DDB2, WDR76, DDX11, ARHGEF39, LMNB1, KIF4A, MCF2, POLA1, XRCC3, TBC1D31, TMEM106C, FAM161A, PAXX, ARHGAP19, MYEOV, MMAB, TNFAIP8, ESRRB, SLC68A1, PROKR1, SH2D2A, RTN4RL2, FKBP4, HMGB2, CENPS-CORT, ZGRF1, SYP, HSPA1L, NTRK1, TIPE1, MRPL48, ASIC2, FAM111B, NTAQ1, TEKT2, NEIL3, MTFR2, CLCN5, EZH2, CD79A, WBP11, C1QL1, G2E3, NCAPD2, GINS1, LRRC10B, CELF5, TTC33, PTGER3, OIP5, CLEC18B, PLPP6, ARL2, RNF168, SLC2A4, CCDC167, BLMH, TCHP, CCNB2, OTUD1, TFAP2B, ACBD7, KIF15, CACYBP, CHST5, DZANK1, GIPC3, BLM, ZNF718, SERF1A, ENO2, ABCB6, RNASEH2C, UBE2C, EFCAB7, PTPRZ1, NUP35, PKMYT1, PGLYRP2, ABHD6, MCM5, CCDC163, DTL, INTS2, GMNN, ZNF852, RMI2, IGFLR1, CHEK1, ALMS1, SHCBP1, LRFN1, FIRRM, TIGD3, POC1B-GALNT4, ASPM, CDK2, GTSE1, H2BC9, TEX19, MFAP3L, UBE2S, NUF2, CEP57L1, DNMT1, SP4, SOX2, DUSP26, TRAIP, BIRC5, SFXN2, NIF3L1, POLQ, PAQR4, NASP, MCM8, AURKB, FKBPL, KLHL25, PSRC1, E2F2, WDR54, EEF1AKMT4, ESPL1, TEDC2, KATNAL1, GLA, AKR7L, CEP72, ACOT7, FDXR, MIS18BP1, IMPDH1, RACGAP1, AP4B1, CCDC77, RPL39L, FAR1, LNP1, IARS1, RUMY2, LANCL3, RFX2, KIF2C, CEP152, SLAIN1, PAPOLA, CARHSP1, IQCC, ICAM4, ST8SIA5, SLC5A6, ZNF878, BDP1, TECR, REEP1, USP37, RAB39A, FOXD3, C1orf226, TACC3, PKP1, NCAPH, KCNA2, SHISA6, TNNI3, CES1, PABIR2, MELK, TMT1B, DDX39A, WDR18, C1QL4, HAUS4, ATP1A3, PRR36, LRRC45, LRFN2, NUDT12, MYBL2, BRCA1, SUV39H1, LRATD2, TEDC1, MTRF1, SFR1, MED22, MYORG, KDSR, DNAAF3, TUBB4A, RAD51AP1, DUSP19, DNA2, CCDC61, CEP135, PIGX, LIPI, MGME1, CEACAM6, CPAP, KIF14, ACYP1, ADM5, DAB1, IGSF9, KLHL17, UGT3A2, RMND5A, CHAF1B, ZNF497, MBOAT1, MASTL, IPO5, PPP1CC, UCHL5, GGH, DYNLT2, QTMAN, MAD2L2, INAVA, ICAM5, XAGE1A, CCDC150, FLI1, HAP1, GCH1, CENPW, ATP5MC1, CCSAP, CENPS, KIF23, KIF24, TMEM109, MMS22L, RFC2, PSAT1, WWOX, TRIP13, TIMM29, NSD2, FANCD2, FBXO48, DOC2A, SPATA6L, FANCA, RHOH, NR0B1, KDM4D, CDH12, HMGB1, PARP2, GDPD1, MSH2, TMEM79, CDT1, GAS2L3, ITGB3BP, TAFA5, NUDT11, HROB, TSPAN33, MAP7D2, NUSAP1, PKHD1, COQ3, ARRB2, STMN1, PROSER2, LSM6, LIN52, NCAPG, MTCP1, ZNF30, LIPT2, TPTE2, BARHL2, COMMD8, GAMT, TFAP4, TUBA1B, MAST1, PBK, LRRC20, SEC11C, SLF1, H2AZ1, TMEM97, ID2, AURKA, RBM11, ZNF684, GNB1L, HS3ST4, DDIAS, TMPO, MYOM2, CIAO2A, LMO3, HSPH1, TROAP, SGO1, TPX2, HPF1, CEP85, NUDT15, HSD17B7, DUT, GNAZ, EFCAB12, PCLAF, CCP110, OSGEPL1, FADS2, GEMIN6, SGO2, RRM1, TYSND1, CENPK, DEPDC4, MPP2, SACK1D, CDCA5, CACNA1I, AARS1, ZWINT, BUB1, TOX3, KIF22, WDHD1, CARNMT1, DARS2, LOXHD1, CENPE, COX17, DKK2, MAD2L1, RAD54B, PDE4A, FBXO43, ZNF165, DCTPP1, TMEM107, E2F1, KHK, B4GALNT1, SV2A, CCND1, ANXA2R, SLC30A3, EDA, SKA1, SMC4, PRELID2, EMC9, RAD54L, METTL3, LIN9, ASNS, STEAP1, TMSB15A, DHFR2, CCNB1, ADRA1D, TOPBP1, FAM181B, NRM, DNAJC12, FDX1, ECSIT, DLG2, UQCC6, CBX2, NTHL1, MZT1, GINS2, FAAP24, ALK, RECQL, DIPK1B

Column: media-2.xlsx-S2F_GO_Repressed_EF_genes-Unnamed_7
Genes (43): ITGA5, CAMK2D, ADA, CEACAM1, ACVR1, ANXA5, ITGB1, ADM, BMP1, COL1A2, DAB2, COL3A1, GBP1, JAG1, MSX2, ACTA2, ITGA4, APOE, CD44, GNAI1, ETS1, EXT1, RHOB, COL4A5, ARHGAP5, AXL, LAMA2, LYST, ITGA1, ACTN1, CAPN2, ATF3, CSF1, A2M, ASAH1, BIN1, CCN2, ECE1, CDKN1A, FN1, COL1A1, DDR1, ANXA2

Column: media-2.xlsx-S2F_GO_Repressed_EF_genes-Unnamed_8
Genes (57): KLF5, ZFP36L1, DDR1, LAMA5, FBN1, ADM, BMP5, SHROOM2, DAB2, ACTN1, FOXC1, EFNA5, COL1A2, AXL, EFNA1, LAMA2, BMP1, CPE, HGF, ECE1, ITGB3, ITGA1, CEACAM1, ITGA5, ECM2, COL7A1, RHOC, BDKRB2, CDKN1A, JAG1, APOE, COL3A1, COL4A5, RHOB, HSPA2, ARHGAP5, CDH3, TGFB2, ITGA3, COL6A1, RCAN1, GBP2, DST, CSF1, AQP1, COL1A1, CAPN6, ATF3, SERPINH1, ACVR1, CD44, ITGAV, ACTG2, ANXA5, ANXA2, ETS1, HMOX1

Column: media-2.xlsx-S2F_GO_Repressed_EF_genes-Unnamed_9
Genes (62): ZFP36L2, COL11A1, CDH3, FBN1, NR3C1, ARSB, ACVR1, DDR1, COL1A1, ECM2, BDKRB2, ANXA5, BMP5, AQP1, RCAN1, ITGA1, ADM, COL6A2, CSF1, TYMP, GBP1, CAPN2, LAMB1, ATF3, SERPINH1, SHROOM2, CEACAM1, FYN, MSX2, FGF1, FOLR1, RHOC, FN1, ITGAV, CELSR3, IFNGR1, RHOB, TGFBR2, CAMK2D, MAFF, ITGB1, COL5A1, CD70, EFNA1, ECE1, JAG1, COL1A2, PRKCA, LAMA4, CD44, MDK, ITGA4, ANXA2, ETS1, GBP3, HSPG2, COL3A1, CCN2, ITGA3, EFNA5, F2R, SERPING1

Column: media-2.xlsx-S2F_GO_Repressed_EF_genes-Unnamed_10
Genes (65): BMP5, EFNA5, CD59, ITGA3, CSF1, CCN1, COL5A2, COL6A3, RHOB, ITGA1, COL4A5, ANXA5, ITGA5, LAMA5, NUPR1, BMP1, NDST1, ADM, JAG1, CLDN4, NRP2, ITGB1, CCN2, FLNB, ITGB3, TYMP, COL11A1, ZFP36L1, EXT1, IFNGR2, KLF5, COL1A1, SERPINH1, COL5A1, COL3A1, IGFBP5, NEDD9, PML, CAPN6, CD63, HMOX1, MSX2, CD44, NR3C1, ECE1, AXL, FN1, CEACAM1, GRN, ANXA2, CD70, RHOC, THBS1, COL1A2, FHL2, MMP2, JUN, GNAI1, C3, SERPING1, EPHA3, ITGA4, EFNA1, RUNX1T1, LAMB2

Column: media-2.xlsx-S2F_GO_Repressed_EF_genes-Unnamed_11
Genes (69): CCN1, COL4A5, FYN, EFNA5, TMSB4X, COL5A1, IGFBP5, MSX2, C3, COL11A1, CD63, ITGB3, EFNA1, HSPG2, LAMB1, ITGAV, BMP5, SRC, EPHA3, PRKCA, ANXA2, GAS6, COL3A1, CPE, COL1A1, ITGA5, ITGA1, EXT1, COL6A1, FGF1, NRP1, JAG1, COL1A2, PML, ITGA4, CTSB, HEYL, SERPING1, LAMB3, AXL, CDKN1A, HMOX1, RHOB, RND3, MYL6, CEACAM1, S100A10, MDK, CDH3, APOE, CYP1B1, FN1, BIN1, NFKB1, ITGA3, LAMA5, ITGB1, FOXC1, L1CAM, ZFP36L2, DDR1, DST, ZFP36L1, COL5A2, RHOC, CD44, DAB2, IL4R, ETS1

Column: media-2.xlsx-S2F_GO_Repressed_EF_genes-Unnamed_12
Genes (73): PLEC, APOE, SEMA3C, NOTCH2, F2R, RUNX2, MMP2, ITGB3, MYH9, CDKN1A, ITGA4, COL5A2, DDR1, ATP2B1, FUT8, CSF1, FN1, GNAI1, CD44, RHOB, NINJ1, DAPK3, LAMB2, CD63, ECM2, COL6A2, FOXD1, ITGA5, COL1A1, CELSR3, CALD1, COL5A1, NKX3-1, VDR, NRP1, SERPING1, ITGA3, DST, EXT1, ATF3, CTSL, COL11A1, PTCH1, COL3A1, CTF1, CYP1B1, ITGB1, NFKB1, RND3, EPHA3, COL6A1, CEACAM1, EFNA5, LAMA5, ITGAV, FGF1, MELTF, LAMA2, CPE, THBS1, CCN2, KLF5, ETS1, ANKRD1, LAMC1, MSX2, VEGFC, COL4A5, IGFBP5, AQP1, TGFB2, PCDH1, FHL2

Column: media-2.xlsx-S2F_GO_Repressed_EF_genes-Unnamed_13
Genes (78): LAMC2, NEDD9, CAPN2, ITGA5, RCAN1, TMSB4X, FOXC1, BMP1, EFNA1, COL6A1, PDGFRA, SERPINH1, BMP5, CDH3, CCN2, ETS1, SVIL, LAMA5, FGF1, COL6A2, FERMT2, RHOC, LAMB3, CTSO, COL5A1, EPS8, ITGA4, GAS6, LAMA2, ITGB1, EPHA3, SRC, CUL7, ITGB3, ITGAV, CEACAM1, DST, COL6A3, NRP1, COL3A1, CSPG4, TGFBR2, CALD1, CNN1, PRKCA, RORA, ITGA1, KDM5B, SERPING1, COL5A2, FYN, CELSR1, GRN, NOTCH2, AQP3, COL1A2, KLF5, F2RL1, DAPK3, PML, LAMA4, MSX2, TGFB2, CDON, PCSK1, CLDN4, PARVA, COL1A1, FN1, EXT1, NFKB1, LAMB1, ECM2, IGFBP6, COL4A5, FOXD1, GSDME, AQP1

Column: media-2.xlsx-S2F_GO_Repressed_EF_genes-Unnamed_14
Genes (87): SERPING1, DST, FLNB, COL5A1, TGFB2, HEXA, AKAP12, ITGA11, ETS1, GRN, LAMA2, CAPN6, COL5A3, ITGB1, NR3C1, CCN2, LAMB1, ITGA5, HGF, EPAS1, FHL1, COL6A3, CSF1, S100A10, LOX, ITGA4, CNN1, NDST1, FERMT2, FN1, CYP1B1, PRKCA, ITGAV, TGFBR3, GSN, FHL2, PDGFA, SPARC, NFKB1, HMOX1, PML, TRIOBP, CAMK2D, ITGB3, MMP14, CAPN2, COL5A2, RIPOR2, VDR, COL3A1, SERPINE2, COL11A1, LAMA5, NOTCH2, PALLD, COL6A1, COL6A2, PTCH1, LRP1, ERCC6, ECM2, IGFBP7, VEGFC, ZFP36L1, RHOB, FGF1, FOXD1, EXT1, CEACAM1, COL8A2, AXL, CCN1, LAMC1, TGFBR2, HDAC9, CD44, FYN, DDR1, ITGA3, FOLR1, COL1A2, BMP5, L1CAM, JUN, EFNA5, LAMB2, LAMA4

Column: media-2.xlsx-S2F_GO_Repressed_EF_genes-Unnamed_15
Genes (87): LAMA4, GAS6, COL3A1, CLDN4, LOXL1, PDGFRA, ZFP36L2, DAB2, COL6A2, COL5A2, F2R, LAMB2, KDM5B, MAFF, ITGAV, ZFP36L1, TANK, LIMS2, LIMK1, CCN1, SERPINH1, LAMC1, CALD1, LAMC2, EPS8, FLNB, TGFB2, FN1, RORA, TGFBR3, MMP14, SMAD3, ISLR, CD44, NKX3-1, COL4A5, WNT7B, PRKCA, GPC1, BMP5, MSX2, THBS1, HGF, PTCH1, TCF7L2, ITGA3, ITGB3, CSPG4, EPHA3, CNN1, SRPX2, ITGA4, TRIOBP, MMP13, ETS1, CD70, ITGB1, NRP2, FHL2, FGF1, CCN2, PLD1, COL6A1, HSPG2, COL11A1, CYP1B1, L1CAM, ITGA1, NPPB, KLF5, EXT1, HMOX1, TGFBR2, COL6A3, OBSL1, SRC, NRP1, GBP1, CEACAM1, FYN, FOXC1, LAMA2, LAMA5, LAMB1, FOXD1, CSF1, EFNA1

Column: media-2.xlsx-S2F_GO_Repressed_EF_genes-Unnamed_16
Genes (88): ZFP36L1, COL6A2, CCN1, CD44, ITGA1, LAMA5, IRF1, FOXC1, LAMA4, GSDME, FOLR1, ITGB1, F2R, CYP1B1, PLAT, PMP22, LAMB1, COL6A1, KLF2, ITGB3, LAMC2, TGFBR3, CLDN11, ITGA4, COL12A1, CD59, CPE, COL4A5, VCL, CUL7, GAS6, CTF1, TPM1, KDM5B, NRP2, EFNA5, EPS8, OBSL1, FN1, FLNB, NOTCH2, COL7A1, TMSB4X, COL6A3, CALD1, PCDH18, SRC, COL1A1, CD63, MARCKS, SERPINE1, KLF5, EFNA1, L1CAM, NFATC2, COL5A1, LAMB2, DAB2, CCN3, DDR1, LAMA2, PDGFRA, ITGA5, COL8A2, ITGA3, SERPINH1, TCF7L2, NKX3-1, CCN2, HDAC9, COL5A3, LAMB3, FYN, NRP1, SPARC, TGFBR2, MSX2, FOXD1, MDK, GBP2, LOXL2, NUPR1, ITGA11, PRKCA, FERMT2, SERPING1, HMOX1, DOCK5

Column: media-2.xlsx-S2F_GO_Repressed_EF_genes-Unnamed_17
Genes (91): DDR1, HSPG2, ADAMTS7, GSN, LAMP2, CYP1B1, NR3C1, IL4R, NRP2, FZD6, AKAP12, PLAU, MAPK8IP3, ITGAV, SRC, ITGA1, HGF, CD44, COL3A1, DAPK3, KLF5, ITGB3, FOLR1, FERMT2, GRN, F2R, NEDD9, SRPX2, IGF2R, LAMB3, COL1A1, LAMB1, ITGB1, SPTBN5, LAMC1, LAMB2, NKX3-1, COL6A3, LIMS2, DUSP1, ITGA11, MYH9, PLEC, CTSB, NOTCH2, TPM2, ITGA3, CDH3, PTN, PDGFRA, VDR, DHRS3, GAS6, PCDH1, ITGA4, HEYL, FYN, THBS1, GBP1, MYO1B, COL8A2, ECE1, GBP3, COL11A1, PLK3, TRIOBP, COL5A2, EPHA3, CSF1, COL7A1, RAP1B, VEGFC, MMP2, EFNA5, PLXNA1, TGFBR2, PRKCA, FGF1, COL6A2, TGFB2, ITGA5, FN1, LAMA2, LAMA4, NRP1, LIMK1, IGFN1, ADAM9, FLNB, L1CAM, PKD2

Column: media-2.xlsx-S2F_GO_Repressed_EF_genes-Unnamed_18
Genes (85): CALD1, PDGFRA, ITGAV, SRC, COL6A3, COL11A1, CTSL, CELSR3, LAMA2, TEAD1, FYN, THBS1, NRP2, GSN, RARB, ITGB1, COL1A2, EFNA1, CTF1, NEXN, LAMC2, GAS6, COL6A1, HEXA, IGFBP5, MYO1E, ITGA5, HRH1, COL8A2, PML, GAA, KDM5B, LAMB3, CARD10, HGF, ITGA11, COL3A1, NID1, COL12A1, MMP11, GPER1, JUN, LAMA5, CDKN1A, TRIOBP, LAMC1, SDC1, MSX2, ETS1, CD59, FGF1, L1CAM, SERPINE1, SELENOP, IL6ST, EXT1, ITGA1, COL1A1, THBS3, CYP1B1, LAMA4, DOCK5, SEMA3C, NRP1, COL7A1, SPARC, PRKCA, RAP1B, TGFB2, PKD2, DHRS3, FN1, ITGA4, TANK, CSPG4, TYMP, GPM6B, ANKRD1, LAMB2, CD44, VDR, ITGA3, CORO1C, TGFBR2, EPAS1

Column: media-2.xlsx-S2F_GO_Repressed_EF_genes-Unnamed_19
Genes (81): EFNA1, PDGFA, HRH1, ITGB3, TGFBR2, FOXC1, JUN, FBN1, CTF1, LAMC2, EMILIN2, CCN1, IL7R, LAMA2, LIMS2, VLDLR, FGF1, LAMC1, MCC, HEYL, COL1A1, PTPRJ, ITGA4, COL5A1, LAMB2, ITGA3, MYO5B, LAMB1, ITGB1, LIMK1, NOTCH2, GPM6B, CD59, HEXA, L1CAM, CDON, CSPG4, COL1A2, LAMB3, F2R, DAPK3, THBS1, TEAD3, NRP1, HGF, COL7A1, PTCH1, TGFBR3, SEMA3C, WNT7B, TGFB2, CCN2, ITGA5, KLF2, HMOX1, SDC2, THBS3, EXT1, DOCK3, COL6A2, LAMA5, RCAN1, FN1, COL3A1, COL12A1, OBSL1, MMP13, CTSO, ITGAV, MYLK3, PLXNA1, MYL6, SRC, DHRS3, SMAD3, SERPINE2, COL8A2, SPRED1, FAT3, GNAI1, NFKB1

Column: media-2.xlsx-S2F_GO_Repressed_EF_genes-Unnamed_20
Genes (83): HEYL, HSPG2, STAT2, ITGA4, CLDN4, ITGAV, JUN, CDH3, COL1A2, LOX, VSTM2L, CTSB, NID1, LAMC2, SDC4, COL5A3, PARVA, GPCPD1, CYP1B1, HGF, COL4A5, LAMA5, PROS1, COL6A3, FOXD1, F2R, MYO6, LAMB2, HDAC9, NFKB1, NOTCH2, COL3A1, LIMK1, S100A10, ITGA5, KDM5B, FOXC1, RGS3, MEGF6, IL6R, ADAMTS7, LIF, CELSR1, ITGA1, EPAS1, TGFBR3, ITGB1, FGF1, CCN2, NPNT, LAMA2, MARCKS, CCN1, FERMT2, PML, COL11A1, CORO1C, PRKCA, ITGA11, MMP14, PLAT, TMSB4X, F2RL1, NKX3-1, COL8A2, THBS1, TPM1, SRC, MDK, KCNN4, GSDME, ITGA3, FN1, LAMB1, CSF1, OPHN1, VCL, ITGB3, LAMC1, SEMA3C, DOCK5, FAP, FBN1

Column: media-2.xlsx-S2F_GO_Repressed_EF_genes-Unnamed_21
Genes (87): PLAU, MYL6, VEGFC, TNXB, ITGA1, FHL1, MYH9, ITGA3, FHL2, GADD45B, ANKRD1, FOLR1, LOXL1, CYP1B1, LAMB3, COL18A1, MARCKS, LAMA5, FAP, IL7R, SDC4, THBS1, ITGA5, LIMK1, MMP24, ITGAV, HEYL, MYO1B, CCN1, POPDC2, IL6R, ITGB1, SRPX2, PTCH1, PLXNA1, PDGFC, MMP19, RORA, ITGA11, EXT1, NRP2, FYN, LIMS2, COL3A1, COL12A1, LAMA2, FGF1, EFNA1, HSPG2, IL4R, LAMC2, LRRC32, NPPB, ECM2, NEDD9, ITGA4, CDKN1A, COL7A1, ITGB3, NINJ1, LAMB2, PTN, TGFB2, ISLR, SMAD3, CSF1, HMOX1, NFKB1, SPRY4, SEMA3F, CTSL, COL5A1, COL11A1, QSOX1, NTN4, FN1, TPM1, LATS2, PARVA, TMSB4X, COL5A3, TGFBR2, DUSP1, ZYX, MSX2, AMIGO2, PROS1

Column: media-2.xlsx-S2F_GO_Repressed_EF_genes-Unnamed_22
Genes (84): SERPINE1, LAMB2, COL12A1, FN1, EXT1, LIMK1, EPS8, GPC1, QSOX1, ITGA11, PTPRG, PCOLCE, NOTCH2, SDC1, FBN1, PALLD, MYLK3, B4GALT1, ITGB1, LAMB3, MYO1B, ITGB3, RIN2, PARVA, AJUBA, PRKCA, COL8A2, F2R, MYH9, PROS1, THBS1, COL5A1, PDGFRA, MMP2, LAMC1, SEMA3C, COL25A1, EFNA5, SDC3, MSX2, L1CAM, FHL2, PTCH1, COL5A2, CTSB, NTN4, DOCK5, VDR, PLEC, PAG1, TYMP, NEDD9, LAMC2, HGF, FYN, ITGA5, NFKB1, NRP1, ITGA3, SOCS1, FGF1, SRC, LAMA4, NRP2, NKX3-1, COL1A1, AKAP13, COL18A1, IFNGR1, STRA6, TGFBR2, NID1, NR3C1, CSPG4, FOXC1, ITGA4, LOXL2, VEGFC, MDK, ITGAV, ITGA1, SLC38A2, IL6R, RAB27B

Column: media-2.xlsx-S2F_GO_Repressed_EF_genes-Unnamed_23
Genes (76): LUM, IGFBP5, GAS6, SERPINE2, FGF1, NOTCH2, DHRS3, SRC, IL7R, PRKCA, TGFBR2, CTSB, LAMA2, AKAP13, ITGA5, JUN, LAMC2, FOXC1, MMP11, EFNA1, COL5A3, NRP1, COL8A2, RARB, PLOD2, MICALL2, NDST1, HGF, L1CAM, SCN1B, GPER1, CTSL, LAMA5, TGFB2, SMTN, EXT1, COL6A1, FERMT2, SELENOP, ITGB3, ADAM9, COL3A1, LIMK1, COL18A1, ITGA4, OPHN1, MYH9, SPARC, MYO1E, NID1, MMP2, COL11A1, MAP2, F2R, PTN, ITGB1, ITGA3, TMSB4X, ITGAV, EPHA3, FN1, TGM2, SMAD3, CCN2, LAMP2, HEG1, IL4R, RAB27B, F2RL1, TRPC1, PKD2, LAMC1, NPNT, OBSL1, IFNGR2, SPRY4

Column: media-2.xlsx-S2F_GO_Repressed_EF_genes-Unnamed_24
Genes (75): SPARC, MAP6, ADAMTS1, COL25A1, SERPINE1, IGF2R, ITGB3, TRIOBP, ITGA5, ITGA4, GPER1, FAP, PLXNA1, MDK, LAMB3, PKD2, STRA6, CYP1B1, SERPINB8, LAMA4, EPAS1, FOLR1, TFPI, CELSR1, SVIL, LTBP1, FLNB, GNAI1, MYL6, NRP2, LAMC2, TGFBR2, IL4R, SRC, GAS6, ITGA3, CCN1, MAP2, MFGE8, EXT1, OBSL1, P4HA2, COL6A2, FOXC1, INHBA, MMP11, MYO5B, LAMB1, TGM2, COL12A1, PLEC, DHRS3, LIMK1, VDR, CTSL, F2RL1, CSPG4, L1CAM, MMP13, IL6R, SEMA3B, MSX2, HMOX1, ITGA1, ITGAV, VCL, COL5A1, SEMA3F, LAMA2, ANKRD1, FN1, PCDH18, HDAC9, SELENOP, ZFP36

Column: media-2.xlsx-S2F_GO_Repressed_EF_genes-Unnamed_25
Genes (75): COL6A3, MAP2, THBS3, TAGLN, PLAT, CCN2, CTSB, MMP14, LAMA2, FLNB, PDGFA, MAP6, VCL, TGFB2, NOTCH2, NINJ1, NFKB1, TRIO, GRN, TNFRSF25, JAK3, MELTF, IL7R, LGALS1, SPARC, RAP1B, MYO6, ITGA5, SPRY1, ITGA3, IFIT3, SEMA3C, SRC, CYP1B1, SRPX2, FAP, LAMB2, MYO1E, ADAMTS1, L1CAM, FGF1, ANKRD1, PTCH1, TMSB4X, JUN, RAB7B, ZYX, TYMP, LAMB3, ITGB1, IGFBP5, LTBP2, COL5A3, HEG1, FN1, TENM2, PTPRJ, PML, LAMA4, SDC1, THBS1, MMP2, MAP4K3, FOXD1, LAMC2, GAA, LAMA5, GPC1, ITGAV, IL6R, ABI3BP, B4GALT1, HSPG2, NRP1, VDR

Column: media-2.xlsx-S2F_GO_Repressed_EF_genes-Unnamed_26
Genes (75): ITGA3, VEGFC, COL5A3, SEMA3B, CTSL, HEG1, LAMA5, LAMB3, TPM1, HMOX1, TGFB2, NRP1, SNAI2, LGALS3, NDST1, FN1, DISC1, HGF, OPHN1, MATN2, COL7A1, IGFBP5, RARB, PTCH1, NKX3-1, PRKCA, EPS8, GAS6, MDK, ITGB3, MYO5B, TFPI2, LAMB1, FOLR1, GPM6B, HEYL, CYP1B1, LAMC2, STX4, SPRY2, NOTCH2, S100A6, ITGA4, P3H2, MMP19, TNFRSF25, LOX, FGF1, MAP6, IL6ST, AKAP12, PLXNC1, NPPB, SRC, NEDD9, LAMC1, RAP1B, GUCY1A2, ADAM9, ITGAV, EFNA1, MMP14, SEMA3C, TGFBR2, HDAC9, PLAU, TNXB, CARD10, NDRG4, AJUBA, LEFTY2, LAMA2, ITGB1, FOXC1, EXT1

Column: media-2.xlsx-S2F_GO_Repressed_EF_genes-Unnamed_27
Genes (75): ITGA4, TYMP, SERPINE1, MFAP4, PARVA, SRC, LAMA4, IGFN1, LAMC1, NEDD9, JAK3, LOXL1, IGFBP6, IL7R, ITGB3, LUM, KLF7, HMOX1, SOCS3, ADAM9, RIN2, MDK, NRP1, ITGA5, OPHN1, EFEMP2, HSPG2, LOX, TGFBR2, GAS6, FBN1, LIF, FUT8, VCL, COL8A2, NR3C1, PLXNA1, TANK, LAMA2, EXT1, KCNH1, HGF, ADAMTS7, CCN1, MYO6, ITGB1, COL18A1, MYLK3, EPAS1, FZD6, PROS1, HAS3, PLOD2, SRPX2, NDRG4, F2R, SVIL, GBP1, TGFBR3, COL5A3, FOXC1, L1CAM, KDM5B, THBS1, TGFB2, SCN1B, JUN, SDC4, HEYL, LAMB1, TPM2, LAMB2, LAMA5, SEMA6B, NOTCH2

Column: media-2.xlsx-S2F_GO_Repressed_EF_genes-Unnamed_28
Genes (69): MYLK3, NRP2, TGFBR2, ADPRHL1, FN1, IGFBP7, PDGFA, LAMA2, TGFB2, EFNA1, LAMA4, LOX, CCN1, LEFTY2, DDAH1, JAK3, ITGA5, PARVA, SCARF2, CTNNBIP1, KCNN4, NID1, SEMA4B, LAMC2, FYN, COL25A1, IGFBP5, SERPINE1, LAMB2, EXT1, TPM1, PTCH1, KLF2, RIN2, ITGAV, ZYX, IRF1, SEMA3F, INHBA, SMAD3, LAMA5, LOXL1, AKAP12, CELSR1, QSOX1, FOXC1, HTRA1, TMSB4X, COL5A3, PLXNA1, SPRED1, MFGE8, B4GALT1, F2RL1, IL13RA1, COL11A1, SRC, LAMB3, PCSK1, VCL, NOTCH2, ADAMTS1, GBP2, NEDD9, ADGRG6, LOXL2, ITGB3, OPHN1, PML

Column: media-2.xlsx-S2F_GO_Repressed_EF_genes-Unnamed_29
Genes (73): CCN1, MYH9, FAP, OPHN1, SPRY1, LAMC2, LAMC1, ADGRG6, TGM2, NEXN, L1CAM, LAMB1, PDLIM1, COL12A1, LUM, ADAMTS7, GSN, LRRC32, ISLR, RDH10, INHBA, RTN4, JUNB, PDGFA, RAB27B, LAMA5, FGF1, PTN, EPAS1, LAMA4, FERMT2, MMP13, TRIO, ADAMTS14, LGALS3, ALPK2, TANK, ITGA3, ADAM9, GBP3, HSPG2, LOXL1, HEG1, ITGAV, THBS1, SPARC, TGFB2, LOXL2, EMILIN2, PDGFRA, RIPOR2, SERPINE1, VCL, ITGA5, COL18A1, ITGB1, PRKCA, VEGFC, MGP, ADPRHL1, FOLR1, HMOX1, SEMA3C, LIMS2, NRP1, LAMB3, PTCH1, IL15RA, LOXL4, PLXNA1, TGFBR3, PLEC, MMP2

Column: media-2.xlsx-S2F_GO_Repressed_EF_genes-Unnamed_30
Genes (73): ITGB1, CCN1, THBS1, IL6R, PTCH1, TPM1, LOX, COL25A1, VEGFC, B4GALT1, PRKCA, PLEC, TGFB2, MYO5B, ADAMTS16, PDGFRA, DOCK5, PLXNC1, TGFBR2, GAS6, VCL, MYO1E, ITGA1, LGALS1, FN1, FGF1, RAP1B, MICAL2, SPEG, ITGA11, LAMA2, SPARC, PLAU, ANKRD1, LOXL2, S100A6, HEG1, P4HA3, PLXNA1, PCOLCE, PLEKHA2, IRF1, LAMC2, PTN, NID1, INHBA, LIMK1, PDGFA, SPRY2, LAMA5, TMSB4X, ITGB3, ITGA3, KLF2, ADAMTS14, SERPINE2, LAMC1, MMP13, ITGAV, FAT3, LAMB2, PLXNA3, LAMB1, MMP14, CTSB, FERMT2, GPER1, ALPK2, ADPRHL1, FAP, LGALS3, TIMP2, ADAM9

Column: media-2.xlsx-S2F_GO_Repressed_EF_genes-Unnamed_31
Genes (67): SEMA6B, MSX2, SMTN, STRA6, CTSL, GLIPR2, LIMS2, RIPOR2, DOCK5, PKD2, PDGFRA, ITGA5, FOLR1, VCL, LAMB1, JAK3, TNFRSF21, PHACTR2, NEDD9, SEMA3C, NPPB, MMP23B, CCN3, S100A6, FOXC1, ITGA11, ITGB3, HEXA, LAMA4, ADAMTS7, MAP2, LOX, LIMK1, LAMC2, LAMB3, PTPRJ, PLEC, MDK, NRP2, ITGA3, RHOBTB1, ITGA1, TGFB2, LSP1, FGF1, ITGB1, HMOX1, VDR, JUN, PCOLCE, STON1, GSN, PTCH1, KRT8, SELENOP, VSTM2L, SRGAP1, TNXB, NID1, SCN1B, LIF, ITGAV, SDC1, LAMB2, SEMA3B, NPNT, PTN

Column: media-2.xlsx-S2F_GO_Repressed_EF_genes-Unnamed_32
Genes (64): COL5A3, CCDC80, SDC4, SEMA4B, MAP6, TRIOBP, LIMK1, ANKRD1, FZD6, IFIT2, HSPG2, S100A10, LSP1, FBN1, LAMA2, ITGA4, PLEC, NFKB1, FOXC1, SPARC, SCN1B, PTN, SEMA3F, S100A6, NKX3-1, JAK3, AMIGO2, FOXD1, HGF, GAS6, LAMB3, NPNT, CTSF, ADPRHL1, PLXNA1, LOX, SEMA3C, PICALM, PDGFA, LAMB2, MMP2, NRP1, ITGB1, ITGA11, VEGFC, JUN, SRC, ITGA5, MAFF, SDC2, PPARD, LAMC1, MDK, ITGB3, SERPINE1, KDM5B, NTN4, LHFPL2, LGALS1, TGFBR2, PCOLCE, LAMA5, MAP2, SMAD3

Column: media-2.xlsx-S2F_GO_Repressed_EF_genes-Unnamed_33
Genes (57): HDAC9, SMAD3, LAMA2, CCN1, LAMC1, SEMA3F, THBS1, NUPR1, LAMB3, MMP2, MAP6, SPARC, LAMC2, S100A6, ITGA5, PHACTR2, WNT5B, CTNNBIP1, SCN1B, SRC, PDGFRA, MSRB2, LAMA4, TNFRSF21, MMP11, PML, COL5A3, MYH9, IFIT3, SVIL, SEMA3C, NPNT, COL18A1, KLF7, SDC2, MDK, DHRS3, LOX, SDC4, FN1, ADAM19, AKAP13, JAK3, JUN, PDGFA, LIF, PMP22, ITGB1, B4GALT1, ITGB3, NRP1, TRIO, HIVEP1, NOTCH2, ENDOD1, PLOD2, LAMB1

Column: media-2.xlsx-S2F_GO_Repressed_EF_genes-Unnamed_34
Genes (59): ITGB3, BOC, HMOX1, FOLR1, ITGAV, AJUBA, TGFBI, ADAM9, PTGER4, TMSB4X, VCL, RSPO3, ADAMTS1, NPNT, PDGFRL, NINJ1, HSPG2, SEMA3F, LHFPL2, ITGA5, LOXL4, NEDD4, SCN1B, LOXL1, LAMA5, NDST1, NEDD9, LOXL2, PALLD, MMP2, P4HA2, MMP13, LAMC1, THBS3, LAMC2, THBS1, HEYL, JUN, SDC2, MYL6, OPHN1, STX4, SMTN, PDGFRA, OBSL1, BCL10, PDGFA, LAMA4, SMAD3, IFNGR1, LAMB2, MYH9, SPOCK1, TRIO, VEGFC, NRP2, CORO1C, PTCH1, LOX

Column: media-2.xlsx-S2F_GO_Repressed_EF_genes-Unnamed_35
Genes (56): NINJ1, MICAL2, NID1, THBS1, MMP14, LAMB3, MCC, P4HA2, LAMB1, MSX2, CELSR1, TNXB, SMAD3, NFATC2, LIMK1, PLXNA3, SRC, VCL, SDC2, ITGA1, SERPINE2, SRPX2, NPNT, IFNGR2, LAMA2, LAMA5, RDH10, B4GALT1, LOXL1, PTN, STAT2, CCN3, NOTCH2, ITGAV, SEMA3F, PDGFRA, LAMC2, MAFF, LMOD1, TGFB2, LOXL2, ANKRD1, MMP2, PKD2, ITGB1, CCN1, SEMA3B, IGF2R, ENDOD1, NRP1, COL5A3, MFGE8, SDC3, TRIO, PLAT, MDK

Column: media-2.xlsx-S2F_GO_Repressed_EF_genes-Unnamed_36
Genes (59): NKX3-1, THBS3, CCN3, LAMB1, TMOD2, NID1, TCF7L2, LAMA4, PLAT, NEXN, LOXL2, TGFB2, VLDLR, MDK, MMP19, LAMB2, PDGFA, SPRY1, PRKCA, NUPR1, ITGB3, MSX2, LAMC1, NR3C1, PTPRG, CARD10, THBS1, NOTCH2, NINJ1, TRIO, LIPA, HMOX1, VCL, IGFBP5, ADAMTS16, ITGB1, NT5E, SEMA3F, ADAMTS1, MMP11, SVIL, LEFTY2, SMAD3, S100A6, PLXNC1, EFEMP2, ITGA3, TPM1, COL5A3, MMP2, LTBP2, OPHN1, ITGA5, IL4R, MICAL2, PICALM, PLXNA1, ITGA11, P3H2

Column: media-2.xlsx-S2F_GO_Repressed_EF_genes-Unnamed_37
Genes (56): TRIO, PLXNA1, VCL, LAMA5, SPRY1, TGFBR2, SEMA3C, MYH9, PML, ITGB1, SPRY2, MMP24, LAMB2, RAP1B, THBS1, IL6ST, PTPRJ, JUN, MUC1, ZYX, L1CAM, HEYL, NPNT, CCN3, MAP2, LAMC2, NOTCH2, BOC, CDON, MMP14, PLAU, NKX3-1, TNXB, TPM2, OPHN1, NTN4, LAMB3, HMOX1, VLDLR, ITGB3, LIMA1, ITGA4, TMSB4X, LUM, MMP13, KLF7, HSPG2, COL18A1, CLDN11, IL6R, SEMA6B, PDGFRA, SCN1B, RIN2, SEMA3B, MMP2

Column: media-2.xlsx-S2F_GO_Repressed_EF_genes-Unnamed_38
Genes (56): ADAM9, SPRY2, MATN2, TNXB, ITGA5, CCN3, NOTCH2, ZYX, LAMB1, NRP1, LAMC1, TGFBI, MMP19, LAMP2, IL6ST, NRP2, HEYL, MARCKS, PCDH1, ITGB3, SPON2, MDK, MAP6, NDST1, PRKCA, OPHN1, THBS3, SRC, PICALM, VSTM2L, NPPB, VLDLR, PLEC, SDC2, LOXL4, IL13RA1, ANKRD1, PDGFA, PTCH1, SEMA4B, JUN, MMP14, SERPINE1, TMSB4X, WNT7B, LAMB3, ADAMTS7, S100A10, KLF2, RTN4, GPCPD1, HSPG2, VCL, TGFBR3, SHROOM3, LTBP1

Column: media-2.xlsx-S2F_GO_Repressed_EF_genes-Unnamed_39
Genes (51): OGN, KDM5B, PTN, SEMA3C, MDK, WNT7B, SDC4, VLDLR, JUN, DOCK5, HEG1, PDGFRA, VCL, LAMC2, ANKRD1, TPM1, LAMC1, SERPINE1, TNXB, ADAMTSL4, ITGAV, NRP1, MSX2, CCN1, PDLIM4, MYH9, EFEMP2, LAMB2, PDGFA, NFKB1, THBS1, GPNMB, FERMT2, INHBA, COL25A1, IL7R, TGM2, RAP1B, POSTN, KLF7, MICAL1, PROS1, MFAP4, JUNB, NEDD4, PTGFRN, SEMA3F, SEMA3B, LTBP2, MMP19, VEGFC

Column: media-2.xlsx-S2F_GO_Repressed_EF_genes-Unnamed_40
Genes (52): MICALL2, NID1, SERPINB8, NRP2, ITGB1, DDAH1, TRIOBP, MMP2, PDGFRA, PALLD, TPM1, CDON, NKX3-1, FERMT2, ROR1, IL13RA1, THBS1, POPDC2, ITGA5, LOX, VEGFC, NREP, PDGFA, LAMB2, SERPINE2, P3H2, PLAU, SEMA3B, BCAR3, LUM, VDR, NRP1, MYH9, LGR4, LAMC2, EPPK1, WNT7B, LAMB3, NINJ1, ITGB3, ADAMTS14, THBS3, LGALS3, PKD2, PARVA, MMP11, RARB, SRC, NFKB1, S100A6, PICALM, TPM2

Column: media-2.xlsx-S2F_GO_Repressed_EF_genes-Unnamed_41
Genes (55): CTNNBIP1, RORA, TFPI, WNT2B, LOXL2, WNT7B, KLF7, MMP11, STRA6, SERPINE2, PDGFRA, NRP1, ITGAV, ZYX, LAMC1, RTN4, SCN1B, NOTCH2, P4HA3, GPCPD1, IL15RA, JAK3, STON1, LOXL4, PLEC, SEMA3B, PICALM, HTRA1, ABI3BP, LOX, ITGB3, LIMCH1, GLIPR2, THBS1, S100A11, TRIO, PKD2, CEMIP2, TNXB, ITGA11, INA, CGNL1, TGFB2, NRP2, PHACTR2, STX4, SERPINB8, PLAU, PLD1, PLXNA3, PDGFA, MATN2, PLXNC1, SMAD3, MYO1B

Column: media-2.xlsx-S2F_GO_Repressed_EF_genes-Unnamed_42
Genes (53): FHDC1, SMAD3, MDK, PICALM, COL18A1, SEMA6B, SDC1, LAMC2, LHFPL2, ARID5B, EMILIN2, PDGFRA, PML, KLF7, CORO1C, ITGA11, MYO1E, MFAP4, TGFBR2, VCL, SHROOM3, TGFB2, NRP1, PLXNC1, NEXN, ITGB1, SERPINB8, ADGRG6, LAMA2, PDLIM1, THBS3, PLAT, THBS1, WNT9A, SPRED1, TIMP2, SELPLG, PDLIM4, PPARD, IRF1, MMP2, SDC2, PLD1, CCN3, LRP1, SRPX2, ADAMTS14, OPHN1, NRP2, HEG1, PLEC, MMP13, JUN

Column: media-2.xlsx-S2F_GO_Repressed_EF_genes-Unnamed_43
Genes (53): UGCG, BOC, ITGA4, ADAMTS16, PLEC, MMP14, COL5A3, PMP22, ITGB3, NPNT, POPDC2, TGM2, VEGFC, KLF7, NRP2, MMP11, SMTN, MFGE8, HEG1, TGFBR2, RFLNA, SEMA3C, ABI3BP, MDK, SRC, SEMA6B, NRP1, LIF, SEMA3F, GRHL3, PLAU, PDLIM7, SMAD3, ADAM9, SERPINE1, PLXNA1, EFEMP2, PTCH1, CREB3L1, FZD6, MYO5B, PLAT, PRKCA, VLDLR, SEMA4B, LAMA4, SDC4, MPZL1, MMP2, THBS1, ENDOD1, PKD2, TNXB

Column: media-2.xlsx-S2F_GO_Repressed_EF_genes-Unnamed_44
Genes (50): ZYX, TGFB2, SEMA4B, ACTN1, ADAMTS1, CREB5, MMP2, VSTM2L, PDGFA, STRA6, MYO6, JUN, SVIL, PLXNA1, SPRED1, VCL, MICAL2, WNT7B, GNG12, LOX, TGM2, DISC1, PLXNC1, PTN, INA, CRIM1, PPARD, THBS3, PARVA, NDRG4, RARB, PLAU, PTCH1, NRP1, MAPKAPK2, PLOD2, MMP14, NRP2, SEMA3C, PLEC, SEMA3F, THBS1, SPARC, P4HA3, JAK3, SRC, KDM5B, MMP19, MGP, LAMA5
